Paper: PMC11365971
Gene lists read by software from the paper's tables and supplementary files (Rummagene). Names were converted to human gene symbols, whatever the organism studied; row order is not kept.

Column: 41419_2024_6965_MOESM5_ESM.xlsx-Fig_2B_viability-Unnamed_0
Genes (13): DDX21, DDX56, HSPA1B, HSPA2, HSPA9, NUP155, RAD54B, RUVBL1, SLC1A5, SLC38A1, SLC38A2, TYRP1, XPO1

Column: 41419_2024_6965_MOESM7_ESM.xlsx-Arkusz1-Common_transcription_factor_sites_present_in_promoters_of_RUVBL1_HSPA9_and_XPO1
Genes (9): FOXA2, FOXM1, GATA2, GLI2, JUN, MYBL2, NFKB1, NFYA, YAP1

Column: 41419_2024_6965_MOESM8_ESM.xlsx-siRNAs-target
Genes (11): FOXA2, FOXM1, GATA2, GLI2, JUN, KRAS, MYBL2, NFKB1, NFYA, TP53, YAP1
